Paper: PMC6470315
Source: Rummagene, which extracts columns of genes from supplementary tables. Genes are given as human symbols even where the study used another organism, and not in the table's order.

Column: Table_1.XLSX-ASD_group-Genes
Caption: due to mosaicism as was reported in a previous research (Peng et al., 2018) (**Supplementary Table S1**)  Clinical features and genetic information of all subjects in the cohort  Click here for additional data file
Genes (29): ARHGEF9, ARX, ASXL3, CACNA1A, CC2D1A, CDKL5, CHD8, DOLK, DYRK1A, FOXG1, FRMPD4, HCFC1, HUWE1, MECP2, MEF2C, OCRL, SCN1A, SCN2A, SCN8A, SGSH, SLC6A1, SLC6A8, SMARCA2, SYNGAP1, TSC1, TSC2, UBE3A, USH2A, WDFY3

Column: Table_1.XLSX-no_ASD_group-Genes
Genes (26): AFF2, ATP1A3, ATRX, CDKL5, CHD2, CTNNB1, DEAF1, GRIN2B, ITPR1, KCNQ3, NF1, OCRL, PCDH19, POMT1, PTEN, RELN, SCN1A, SCN2A, SCN8A, SCN9A, SLC30A3, SPAST, STXBP1, TSC1, TSC2, UBE3A
